Gene lists read by software from the paper's tables and supplementary files (Rummagene). Names were converted to human gene symbols, whatever the organism studied; row order is not kept.

Genes (10): CABCOCO1 CCL3 CCL3L1 CCL3L3 CLIP1 IRX6 KRTAP11-1 MMP25 PLEC TNF
Column: pone.0101306.pdf-0-Up-regulated

Genes (9): CTDSP2 FDPS KANSL3 NINL PPEF1 QRICH2 RAPH1 TRIM36 USP37
Column: pone.0101306.pdf-0-Down-regulated

Paper: PMC4077747
